Paper: PMC5030825
Source: Rummagene, which extracts columns of genes from supplementary tables. Genes are given as human symbols even where the study used another organism, and not in the table's order.

Column: cin-15-2016-189.nxml--SYMBOL
Caption: the whole dataset that have an important impact on the classification are shown in **Table 7**  The most discriminative genes for the CML dataINPP5AINPP5BIMPAD1INPP1INPP5JITPKBSH2B3SYNJ2
Genes (34): ANK1, ATF2, BTRC, CDC16, DDOST, EIF2AK1, EXOC6, GAB2, GABRB2, GPX4, IFNGR1, IL6R, IRS1, ITGA2, KCNMB4, KRAS, NF1, NRCAM, NTRK1, OAT, PDPK1, PIK3CD, PIK3R3, PPCDC, PRKAR2B, PTK2B, SC5D, SLC22A2, SLCO2A1, SLCO4A1, SOS1, STAT3, STX1A, UPB1

Column: cin-15-2016-189.nxml--GENE_NAME
Caption: the whole dataset that have an important impact on the classification are shown in **Table 7**  The most discriminative genes for the CML dataINPP5AINPP5BIMPAD1INPP1INPP5JITPKBSH2B3SYNJ2
Genes (8): BPNT2, INPP1, INPP5A, INPP5B, INPP5J, ITPKB, SH2B3, SYNJ2
